Paper: PMC9986671 (part 41 of 57)
Source: Rummagene, which extracts columns of genes from supplementary tables. Genes are given as human symbols even where the study used another organism, and not in the table's order.

Column: 41598_2023_30892_MOESM3_ESM.xlsx-GSE48350-Unnamed_435
Caption: infection (Fig. 1a and Supplementary 1). Pathway Analysis of upregulated genes showed AGE-RAGE and p5**3**  Supplementary Information 3
Genes (27): ADSL ANKRD16 BTG1 CCDC22 DUS3L ELP2 FKBP3 FOSB GINS1 HNRNPD HSPA2 ILF3 KDM6A MRPS18C PALS1 PJA2 PLEKHH2 POLR3H PPP2R1A PPP2R2A SEC61B SLC16A6 SMAD3 SPAG1 SPPL3 TOLLIP UBR2

Column: 41598_2023_30892_MOESM3_ESM.xlsx-GSE48350-Unnamed_436
Caption: infection (Fig. 1a and Supplementary 1). Pathway Analysis of upregulated genes showed AGE-RAGE and p5**3**  Supplementary Information 3
Genes (27): AAGAB CHMP2A CHPF2 CISD3 COPS8 CSNK1G1 DGKG ESF1 HNRNPD MPHOSPH8 MTMR4 NIPAL3 NUFIP1 OSER1 PHF20 PJA1 PMPCA PPT1 RAB5C RBM6 RRAGC SEC61G SNRNP48 TDRD3 TMED4 TUBB4B UBR1

Column: 41598_2023_30892_MOESM3_ESM.xlsx-GSE48350-Unnamed_437
Caption: infection (Fig. 1a and Supplementary 1). Pathway Analysis of upregulated genes showed AGE-RAGE and p5**3**  Supplementary Information 3
Genes (28): ABHD2 ACBD3 ANAPC13 AZIN1 CCDC25 CCNA2 CYRIA DNMT3A HASPIN HDAC1 HIPK1 KAT7 KPNA4 MACROH2A1 MTMR6 NFYA OGDH ORC5 PHF1 POLR3K PPT1 RAB5A RPS6KA4 SIK3 SNRPE TMED9 TNRC6B TOMM6

Column: 41598_2023_30892_MOESM3_ESM.xlsx-GSE48350-Unnamed_438
Caption: infection (Fig. 1a and Supplementary 1). Pathway Analysis of upregulated genes showed AGE-RAGE and p5**3**  Supplementary Information 3
Genes (28): ANKRD11 APP ASH2L ATP5MC2 CHRM3 CREB1 DHRS3 H2AX HSPH1 KATNIP KPNA3 MKS1 NDUFA13 NFYB NR4A2 PPP2R1A RAD17 RSL24D1 SEH1L SEPHS2 STAMBP STRADA TARS1 TCERG1 TENT2 TTLL11 VPS4B XPO5

Column: 41598_2023_30892_MOESM3_ESM.xlsx-GSE48350-Unnamed_439
Caption: infection (Fig. 1a and Supplementary 1). Pathway Analysis of upregulated genes showed AGE-RAGE and p5**3**  Supplementary Information 3
Genes (28): AGFG2 ANAPC16 ATG16L2 ATP6V0D1 AXIN1 CISD1 CSF3R HBP1 MLF2 MMS19 NDUFA12 NDUFS7 NFYC PHB1 PHF21A PLEKHM3 RPS6KA1 SMG8 SPRED1 SREK1 TMED3 TMEM158 TPR TRAF7 TULP3 UBE2E3 VEZT VTI1B

Column: 41598_2023_30892_MOESM3_ESM.xlsx-GSE48350-Unnamed_440
Caption: infection (Fig. 1a and Supplementary 1). Pathway Analysis of upregulated genes showed AGE-RAGE and p5**3**  Supplementary Information 3
Genes (26): CAPRIN1 CHCHD7 CISD2 CLSTN2 CUTA GBF1 HNRNPC INTS14 LAMTOR1 MMS19 MSTO1 ORC6 OSBPL8 PDK2 PPP2R5E PRKDC RABEP1 SMG5 SNF8 SNRPC TBC1D10B TRAF3 TUBA4B VGF VIPR2 ZNF800

Column: 41598_2023_30892_MOESM3_ESM.xlsx-GSE48350-Unnamed_441
Caption: infection (Fig. 1a and Supplementary 1). Pathway Analysis of upregulated genes showed AGE-RAGE and p5**3**  Supplementary Information 3
Genes (28): AKIRIN1 ALS2 ANKRD13D ARL6IP6 BRWD1 CASP2 COL1A1 CPEB4 DNAJB5 DNAJC5 FARSA GRHL1 H2AC6 MCEE NFX1 ORC3 PDCD2L PITPNB PRDM15 RALGPS1 RXYLT1 SNRPB SRRM3 TMEM185B TUBA4A TUSC3 ZNF770 ZNF789

Column: 41598_2023_30892_MOESM3_ESM.xlsx-GSE48350-Unnamed_442
Caption: infection (Fig. 1a and Supplementary 1). Pathway Analysis of upregulated genes showed AGE-RAGE and p5**3**  Supplementary Information 3
Genes (28): ANKRD35 ATP1A1 CBLB CCDC13 CDH8 COLGALT1 CSNK1G1 DNAJB9 EEF1D ENTR1 FAM220A FOXP1 LRP10 MCM7 NACC1 NOLC1 PDIA3 PDP1 PHF20 RARS1 RPS6KA5 SETD5 SLC15A4 TANGO6 TBC1D10B TMED4 UQCC5 ZNF512

Column: 41598_2023_30892_MOESM3_ESM.xlsx-GSE48350-Unnamed_443
Caption: infection (Fig. 1a and Supplementary 1). Pathway Analysis of upregulated genes showed AGE-RAGE and p5**3**  Supplementary Information 3
Genes (28): ACBD3 ANAPC10 AP1B1 ARF3 ARRDC4 BTG1 CCDC15 CLTC EIF2B3 EIF4E2 FLAD1 GNA13 HS6ST2 IPPK LMO4 MAK MCM8 MTG2 MYL12A NOL9 POLG POLR2I PSENEN RAB3D SLC8A2 SPCS3 TMEM218 UBR5

Column: 41598_2023_30892_MOESM3_ESM.xlsx-GSE48350-Unnamed_444
Caption: infection (Fig. 1a and Supplementary 1). Pathway Analysis of upregulated genes showed AGE-RAGE and p5**3**  Supplementary Information 3
Genes (26): ACOX3 ARF4 BLOC1S6 BZW1 CDH6 DVL2 GRSF1 H2AC12 HS6ST3 LSM4 M6PR MAPK9 PDP2 PHF23 POLR2K PPP2CA PTDSS1 RAB1A RBM14-RBM4 SEPHS2 SRRM3 TMED9 USP46 WASHC4 WDR3 ZNF791

Column: 41598_2023_30892_MOESM3_ESM.xlsx-GSE48350-Unnamed_445
Caption: infection (Fig. 1a and Supplementary 1). Pathway Analysis of upregulated genes showed AGE-RAGE and p5**3**  Supplementary Information 3
Genes (28): AKIRIN2 APLP2 B4GALT1 BLTP3A CHM COG8 COPG2 COPS3 FAM107B KPNB1 LAMP5 LDHA LRSAM1 MAN1B1 MTPN NIPAL2 PPIL1 PPP2R3C PURA RAB5C SCRN3 SIL1 STRADA SYNJ1 TEAD1 TSFM VPS8 WASHC4

Column: 41598_2023_30892_MOESM3_ESM.xlsx-GSE48350-Unnamed_446
Caption: infection (Fig. 1a and Supplementary 1). Pathway Analysis of upregulated genes showed AGE-RAGE and p5**3**  Supplementary Information 3
Genes (26): BCL6 BLOC1S3 CHM CHTOP CLTA DTWD1 EMC1 FAM216A H2AC15 H2AX HELLS IDH3B IDH3G LUZP1 NF2 OBSL1 PDK1 PLEC RIMS2 RNASEH2B SAP30L SCAP SOX9 TANGO2 UBR2 ZDHHC12

Column: 41598_2023_30892_MOESM3_ESM.xlsx-GSE48350-Unnamed_447
Caption: infection (Fig. 1a and Supplementary 1). Pathway Analysis of upregulated genes showed AGE-RAGE and p5**3**  Supplementary Information 3
Genes (27): ASH2L ATP1B3 C1QTNF2 CEP152 COPS8 CTPS2 DCUN1D4 DDX28 EIF2B1 EIF2B3 EIF4G2 EIPR1 EMC4 FAM120A GAR1 MAX NUP42 POLL PQBP1 RPH3A RPS6KL1 SLC39A9 SOX6 SRRM2 TRPM7 UBR1 ZDHHC16

Column: 41598_2023_30892_MOESM3_ESM.xlsx-GSE48350-Unnamed_448
Caption: infection (Fig. 1a and Supplementary 1). Pathway Analysis of upregulated genes showed AGE-RAGE and p5**3**  Supplementary Information 3
Genes (27): ARL3 COG8 EMC6 FBXL17 GOSR2 KDM4B KLF10 MCM7 MPHOSPH8 NFX1 PDIA6 PNPO PPL PPP2R5C RAB5A RALGDS RIMS4 RNF19A SMG8 TNS3 TOR1A TUBA1B UBR7 UNC93B1 VIRMA WDR36 XRN1

Column: 41598_2023_30892_MOESM3_ESM.xlsx-GSE48350-Unnamed_449
Caption: infection (Fig. 1a and Supplementary 1). Pathway Analysis of upregulated genes showed AGE-RAGE and p5**3**  Supplementary Information 3
Genes (26): ARAP1 ATP6V0E1 CDK2AP1 CNOT4 EMC7 EXOC8 FXR1 GRB10 HNRNPH1 MAZ MTOR NDUFA11 NUP88 ORC3 PDHX RFK RPL36A RTL6 SMG5 SPECC1L SYNRG TGFBRAP1 TNPO3 USP42 ZC3H6 ZNF837

Column: 41598_2023_30892_MOESM3_ESM.xlsx-GSE48350-Unnamed_450
Caption: infection (Fig. 1a and Supplementary 1). Pathway Analysis of upregulated genes showed AGE-RAGE and p5**3**  Supplementary Information 3
Genes (27): ANKRD13A ANXA6 APPL1 ARL1 ATP13A2 BCL2L2 CDK7 CRYZL1 DAP3 DCK DCTN3 EMC8 ESCO1 FARS2 HMOX2 HNRNPH3 MACROH2A1 PAAF1 PTBP1 RAB20 ROGDI SLC33A1 SLC35H1 SNRNP40 TPR TUBB3 ZNHIT1

Column: 41598_2023_30892_MOESM3_ESM.xlsx-GSE48350-Unnamed_451
Caption: infection (Fig. 1a and Supplementary 1). Pathway Analysis of upregulated genes showed AGE-RAGE and p5**3**  Supplementary Information 3
Genes (28): AIDA AP1G1 ARHGDIG BCL2L11 CHTF8 COA6 DDX19A EMC9 GOSR1 GSTCD LPIN1 MAP3K12 MCEE MEN1 METTL1 MSTO1 NSUN4 POLR3A PPP2R5B SALL3 SLC19A1 SLC35C1 SLC35E3 SYNJ1 TLN1 WDR31 ZNF302 ZNF367

Column: 41598_2023_30892_MOESM3_ESM.xlsx-GSE48350-Unnamed_452
Caption: infection (Fig. 1a and Supplementary 1). Pathway Analysis of upregulated genes showed AGE-RAGE and p5**3**  Supplementary Information 3
Genes (25): ACSL4 AP1M1 ARRDC2 BTF3L4 COA5 COPS2 DCUN1D4 DNAJB6 FCHSD2 HSPBAP1 OPA3 PAXBP1 PCLAF PMVK RBM4B RIPK2 SDCCAG8 SLCO2B1 STXBP5 TCTN2 TLE4 TRAPPC6A ZC3H10 ZC3H3 ZNF143

Column: 41598_2023_30892_MOESM3_ESM.xlsx-GSE48350-Unnamed_453
Caption: infection (Fig. 1a and Supplementary 1). Pathway Analysis of upregulated genes showed AGE-RAGE and p5**3**  Supplementary Information 3
Genes (28): ACTL6A CCDC51 CLUH CREBRF DOLPP1 DOP1A EXOC7 FCHSD2 FPGS GDPD1 GRB10 HACL1 HMGCR IARS1 IFNAR2 MCL1 NFYA RXYLT1 SLC35H1 TRMT2A TSEN54 TUBB2A VPS54 WDR4 WDR6 ZFP36L2 ZNF142 ZNF821

Column: 41598_2023_30892_MOESM3_ESM.xlsx-GSE48350-Unnamed_454
Caption: infection (Fig. 1a and Supplementary 1). Pathway Analysis of upregulated genes showed AGE-RAGE and p5**3**  Supplementary Information 3
Genes (28): ADSL AFG3L2 AKIRIN2 ASH1L ATM ATP6V0A1 B4GALT7 CTH DR1 EVI5L INTS11 MAP2K2 MCM7 MTF1 NFYB NLK PAPOLA PNO1 PTS RBL1 RETREG2 RNF7 SIRT5 SLC2A13 SLC35C1 TNNI3 UFSP2 ZFP36L1

Column: 41598_2023_30892_MOESM3_ESM.xlsx-GSE48350-Unnamed_455
Caption: infection (Fig. 1a and Supplementary 1). Pathway Analysis of upregulated genes showed AGE-RAGE and p5**3**  Supplementary Information 3
Genes (27): AKIRIN1 ANKRD46 ARHGAP21 CAMK2D CC2D1B CCN1 CEP57L1 CHPF2 CLCN3 DYNLL1 H2AC6 HNRNPLL IRF2BP2 LSM11 MCM8 METTL3 MTF2 NFYC PLEKHG2 POLR2G PPP2CA RXYLT1 SNRNP48 SRD5A3 TERF1 TMEM74B ZNF326

Column: 41598_2023_30892_MOESM3_ESM.xlsx-GSE48350-Unnamed_456
Caption: infection (Fig. 1a and Supplementary 1). Pathway Analysis of upregulated genes showed AGE-RAGE and p5**3**  Supplementary Information 3
Genes (23): AP1AR AP1G1 CCDC66 GFPT1 GNL2 GPBP1L1 HMGCS1 M6PR MB21D2 NR1D2 POLDIP2 PPP4R1 RFC2 RNF4 RNGTT SIRT1 SLC35F6 SMIM7 TLN2 TPM1 VAC14 WDR3 ZMAT1

Column: 41598_2023_30892_MOESM3_ESM.xlsx-GSE48350-Unnamed_457
Caption: infection (Fig. 1a and Supplementary 1). Pathway Analysis of upregulated genes showed AGE-RAGE and p5**3**  Supplementary Information 3
Genes (27): CHPF2 CYTH2 EMC6 FEN1 FRMD4A GART H2AC12 HAUS6 HEXD IDH3B KLHDC8B MAN2A1 MPRIP MTHFD2L NUP42 PA2G4 PHKB POLDIP3 POLR3K PTPN12 SLC22A3 SMIM8 STK32C TERF2 TNFRSF10B USP14 WDR4

Column: 41598_2023_30892_MOESM3_ESM.xlsx-GSE48350-Unnamed_458
Caption: infection (Fig. 1a and Supplementary 1). Pathway Analysis of upregulated genes showed AGE-RAGE and p5**3**  Supplementary Information 3
Genes (26): BPGM COPZ1 DNA2 ELAC2 EP400 EVI5L FAF1 H2AC15 H2BC21 KLK3 NAGPA NDUFA13 NIPSNAP2 PRORP PSMD3 RAB40C RPRD2 SLC39A3 STOML1 STXBP5 TNFRSF10A TNRC6B UBOX5 USP12 VRK3 WDR25

Column: 41598_2023_30892_MOESM3_ESM.xlsx-GSE48350-Unnamed_459
Caption: infection (Fig. 1a and Supplementary 1). Pathway Analysis of upregulated genes showed AGE-RAGE and p5**3**  Supplementary Information 3
Genes (28): ADSS1 ATP1A1 ATP1B3 ATP6V0D1 CCSER2 CDC123 DGKZ DNAJC2 EIF2B1 FOXN2 GDI2 HNRNPL IFNAR2 INPP5A MEF2A NCOR1 NDUFA12 NFYA PDZD8 PML SART1 SCAI SYNJ1 TAF6L TM2D3 TMEM203 VEZT ZFP91

Column: 41598_2023_30892_MOESM3_ESM.xlsx-GSE48350-Unnamed_460
Caption: infection (Fig. 1a and Supplementary 1). Pathway Analysis of upregulated genes showed AGE-RAGE and p5**3**  Supplementary Information 3
Genes (27): ACYP1 ASXL1 COPS2 DNAJC7 EIF2B1 ISCA2 KCNAB2 MIEF2 MIMS1 MTF1 SMURF2 SPOCK2 SPPL3 STK25 TEX9 TIMM9 TM2D3 TMEM185B TOB1 TSLIG1 USP7 VIRMA VPS8 XPO7 ZFYVE21 ZRANB3 ZWILCH

Column: 41598_2023_30892_MOESM3_ESM.xlsx-GSE48350-Unnamed_461
Caption: infection (Fig. 1a and Supplementary 1). Pathway Analysis of upregulated genes showed AGE-RAGE and p5**3**  Supplementary Information 3
Genes (25): ATP1B1 BPGM COA5 CREBRF CSTF3 DMWD EID1 HNRNPK LIMD2 MAP6 MTF2 NDUFA10 PLXNB2 POLR1B RAD51 RFC5 SEMA6A SPPL3 STYXL1 TCERG1 TOB1 TRA2B TUBGCP5 UQCC1 USO1

Column: 41598_2023_30892_MOESM3_ESM.xlsx-GSE48350-Unnamed_462
Caption: infection (Fig. 1a and Supplementary 1). Pathway Analysis of upregulated genes showed AGE-RAGE and p5**3**  Supplementary Information 3
Genes (28): CCDC34 COPG1 DCUN1D4 DYRK1A EME2 EXOC1 EXOC4 GNA13 H2BC5 HNRNPF MDM2 PANK2 POLR1C POLR3D PPP2R3C RAB5A RFC3 RUFY2 SMAD5 SPTY2D1 STAT6 TCTA TOP2B TRA2A TRAF7 TRPM7 XPO1 XPO6

Column: 41598_2023_30892_MOESM3_ESM.xlsx-GSE48350-Unnamed_463
Caption: infection (Fig. 1a and Supplementary 1). Pathway Analysis of upregulated genes showed AGE-RAGE and p5**3**  Supplementary Information 3
Genes (27): ARHGDIA ASAH1 ASXL2 BCL2L2 CDADC1 CELF6 CHMP1A CSTF2 EEF1AKMT3 FAM168B GART HNRNPD LRIG1 MAP4 MEGF8 MTPN MXI1 NNT PMS1 SMDT1 SNRNP25 TBPL1 TDRD3 TRAM1 VRK1 ZCCHC8 ZFP91

Column: 41598_2023_30892_MOESM3_ESM.xlsx-GSE48350-Unnamed_464
Caption: infection (Fig. 1a and Supplementary 1). Pathway Analysis of upregulated genes showed AGE-RAGE and p5**3**  Supplementary Information 3
Genes (28): ANKIB1 APOLD1 ARGLU1 AZIN1 CEP83 COPB2 EPM2AIP1 GRN H2AC6 HAUS2 HMGCS1 IGBP1 MCM7 MPHOSPH6 NBAS NOTCH2 NRARP NUFIP1 PARS2 PKM RALGPS2 SNRNP48 TMEM208 TXN UGP2 VRK3 XPO5 ZNF276

Column: 41598_2023_30892_MOESM3_ESM.xlsx-GSE48350-Unnamed_465
Caption: infection (Fig. 1a and Supplementary 1). Pathway Analysis of upregulated genes showed AGE-RAGE and p5**3**  Supplementary Information 3
Genes (25): ASPH CHTF8 EIPR1 GYS1 INSIG2 IQGAP1 LRRCC1 MAVS MCM8 MDH1 NDUFA11 NGRN PI16 PPP1R2 RAD17 RFC2 RNMT RPP14 SLC35B1 SRPK2 THOC5 TRAF7 ZNF184 ZNF350 ZNF800

Column: 41598_2023_30892_MOESM3_ESM.xlsx-GSE48350-Unnamed_466
Caption: infection (Fig. 1a and Supplementary 1). Pathway Analysis of upregulated genes showed AGE-RAGE and p5**3**  Supplementary Information 3
Genes (27): ABHD2 AGAP3 CAPRIN2 CBLB DISP2 DNAJC2 EDF1 FARSA GLTP GTF2A2 H2AC15 LIMK2 MAPK6 MDH2 MICOS10 MRPL3 NDUFA12 PDCD11 RABGAP1L RSPRY1 SLC35G2 TIMM9 TTC14 WDR20 ZC3H3 ZMAT2 ZMYM2

Column: 41598_2023_30892_MOESM3_ESM.xlsx-GSE48350-Unnamed_467
Caption: infection (Fig. 1a and Supplementary 1). Pathway Analysis of upregulated genes showed AGE-RAGE and p5**3**  Supplementary Information 3
Genes (25): ATP1B3 BPGM CMAS EEF1AKMT3 HDAC8 ITPR2 MAP4K1 MOB3C MRPL13 PI4KA PKM PLEKHH2 PPRC1 RBM39 RPS6KA5 SCFD2 SCLY SLC33A1 SUMO1 UBB USO1 WDR3 WTAP XPO1 ZNF346

Column: 41598_2023_30892_MOESM3_ESM.xlsx-GSE48350-Unnamed_468
Caption: infection (Fig. 1a and Supplementary 1). Pathway Analysis of upregulated genes showed AGE-RAGE and p5**3**  Supplementary Information 3
Genes (27): ANKRD40 APOLD1 ARHGDIA ARL6IP1 ATP6V0B BRWD1 BUD23 FARSB FLAD1 HAUS2 IFNLR1 LYRM1 MYO6 NFS1 NKIRAS2 PAIP2 PNPT1 POLR1C PPP1R13L RASAL1 RNF34 RRM1 SLC22A23 TIMM13 TRPC4AP USP28 WDR4

Column: 41598_2023_30892_MOESM3_ESM.xlsx-GSE48350-Unnamed_469
Caption: infection (Fig. 1a and Supplementary 1). Pathway Analysis of upregulated genes showed AGE-RAGE and p5**3**  Supplementary Information 3
Genes (27): ABHD6 AP3M2 BLTP2 CLTC DNAJB6 DNAJC2 INTS14 KDM5B LYRM2 MCM4 ME1 NONO PARS2 PARVA PITHD1 PPARGC1B PPP1R7 PPP2R1A RSBN1 STAMBP TAF10 TIMM10 TOP3A TRAPPC12 TRPM7 YTHDF2 ZMYM5

Column: 41598_2023_30892_MOESM3_ESM.xlsx-GSE48350-Unnamed_470
Caption: infection (Fig. 1a and Supplementary 1). Pathway Analysis of upregulated genes showed AGE-RAGE and p5**3**  Supplementary Information 3
Genes (27): AEBP1 ALDH5A1 ATOSA COQ7 DCAF15 HACE1 HRAS INTS11 KRI1 LST1 ME2 NIPAL3 NOA1 PDE7A PPRC1 RALGDS RHCG SCRN3 SNRPA1 SPECC1L TAF11 TTLL5 TYW2 UBN2 USP33 VPS53 YTHDF3

Column: 41598_2023_30892_MOESM3_ESM.xlsx-GSE48350-Unnamed_471
Caption: infection (Fig. 1a and Supplementary 1). Pathway Analysis of upregulated genes showed AGE-RAGE and p5**3**  Supplementary Information 3
Genes (26): COQ6 EDEM1 GLYCTK GTF2A1 H2BC5 HNRNPH3 IDH3B KAT7 LANCL2 LYRM7 MAD1L1 NME1 PFAS POLR2C RALGPS1 RASAL2 RPS14 SNAPC5 SPATS2L SPG11 SSBP2 SYNRG TEF TM9SF4 TMEM38A UBN1

Column: 41598_2023_30892_MOESM3_ESM.xlsx-GSE48350-Unnamed_472
Caption: infection (Fig. 1a and Supplementary 1). Pathway Analysis of upregulated genes showed AGE-RAGE and p5**3**  Supplementary Information 3
Genes (25): ATM DAP3 DIAPH3 DNAJB5 DNAJB9 EXOC6B FAM131A IL10RA KRABD3 MCM4 NUFIP1 RAD23A RBM3 RPUSD4 RRP36 RTN4R SDCCAG8 SEPHS2 SLC35E3 TMEM169 TMEM186 TRAPPC13 UBAP2L ZNF697 ZNF765

Column: 41598_2023_30892_MOESM3_ESM.xlsx-GSE48350-Unnamed_473
Caption: infection (Fig. 1a and Supplementary 1). Pathway Analysis of upregulated genes showed AGE-RAGE and p5**3**  Supplementary Information 3
Genes (24): BBIP1 BRWD1 DMAC2 DRC11 EIF2B1 EIPR1 FARS2 GATC GDPD1 GET3 HSPBP1 INVS NFX1 NPC1 NSRP1 PRMT1 RBM42 RNPS1 SENP5 TAF9B TRMT44 VPS53 ZCCHC8 ZNF696

Column: 41598_2023_30892_MOESM3_ESM.xlsx-GSE48350-Unnamed_474
Caption: infection (Fig. 1a and Supplementary 1). Pathway Analysis of upregulated genes showed AGE-RAGE and p5**3**  Supplementary Information 3
Genes (25): AK8 ARF3 BRSK2 BRWD3 BTRC CD320 COPB2 DCAF11 DCAF16 DEDD ELP3 FAF1 ING5 LIG3 MAPRE1 PDK2 PRPF18 R3HDM1 RAB1A SLC61A1 ST6GALNAC3 UBN1 VIRMA ZDHHC24 ZNF740

Column: 41598_2023_30892_MOESM3_ESM.xlsx-GSE48350-Unnamed_475
Caption: infection (Fig. 1a and Supplementary 1). Pathway Analysis of upregulated genes showed AGE-RAGE and p5**3**  Supplementary Information 3
Genes (26): ARF4 ATP6V0C B2M BBS12 CCNT1 CLPB COPE ELP5 H1-2 HAUS8 HS1BP3 IGFBP7 LIMD1 MCEE NOL9 NUFIP1 PARM1 POLR2K POLR2L RPAIN RSBN1 SLC25A14 TBC1D10B TNPO3 TUT7 ZNF341

Column: 41598_2023_30892_MOESM3_ESM.xlsx-GSE48350-Unnamed_476
Caption: infection (Fig. 1a and Supplementary 1). Pathway Analysis of upregulated genes showed AGE-RAGE and p5**3**  Supplementary Information 3
Genes (24): ABHD4 COPA DIS3L EIPR1 EPB41L4B GFM1 GPSM2 H2AX HGS HIPK1 MAML1 NOL3 PAAF1 RPUSD3 SF3B1 SLC15A3 SLC20A1 SLC35A2 SPAG7 TANGO2 TBC1D10B UBE2D2 VPS53 YTHDF3

Column: 41598_2023_30892_MOESM3_ESM.xlsx-GSE48350-Unnamed_477
Caption: infection (Fig. 1a and Supplementary 1). Pathway Analysis of upregulated genes showed AGE-RAGE and p5**3**  Supplementary Information 3
Genes (25): AP1AR CHRD COA6 COG8 CSNK1A1 DBI DNAJB9 FOXK2 GSTCD IDH3G KIDINS220 KIF13B MPND PIGV PPIL1 PPP2CA RIOK1 RRP1 SENP3 SLC44A1 SPECC1L TCEAL8 UBE2D3 WDR11 ZNF541

Column: 41598_2023_30892_MOESM3_ESM.xlsx-GSE48350-Unnamed_478
Caption: infection (Fig. 1a and Supplementary 1). Pathway Analysis of upregulated genes showed AGE-RAGE and p5**3**  Supplementary Information 3
Genes (23): ADM5 AP3S1 ARID1B CEP152 CITED2 COA5 DAP3 DCAF8 EEA1 EMG1 FOXK1 KIAA0513 KIDINS220 KRR1 OSBPL8 POLR2K RBM3 RIOK3 SP110 TSC22D1 UBR2 VPS4B ZDHHC24

Column: 41598_2023_30892_MOESM3_ESM.xlsx-GSE48350-Unnamed_479
Caption: infection (Fig. 1a and Supplementary 1). Pathway Analysis of upregulated genes showed AGE-RAGE and p5**3**  Supplementary Information 3
Genes (25): ADRM1 AP1B1 C2CD2 CYP20A1 DCAF13 DNAJB6 EPRS1 FBXL18 GATB GLYCTK GPATCH2L HLA-E IDH3A LUC7L3 MOAP1 NIPBL PURA RBM15B RBM4 RRP12 SLC22A23 SLC25A29 SMCHD1 ZMAT2 ZNF3

Column: 41598_2023_30892_MOESM3_ESM.xlsx-GSE48350-Unnamed_480
Caption: infection (Fig. 1a and Supplementary 1). Pathway Analysis of upregulated genes showed AGE-RAGE and p5**3**  Supplementary Information 3
Genes (25): CCDC51 DBP FBXL15 FBXL17 FOSB GTF2H1 HEY2 KANSL1L KISS1R KRABD3 LIMD1 MRPS18B NDC1 NOL6 OSBP PFDN2 POLR2B POLR2L RPS19BP1 SLC25A28 TFEC TOR1A UBB WDR18 ZNF837

Column: 41598_2023_30892_MOESM3_ESM.xlsx-GSE48350-Unnamed_481
Caption: infection (Fig. 1a and Supplementary 1). Pathway Analysis of upregulated genes showed AGE-RAGE and p5**3**  Supplementary Information 3
Genes (25): CAMSAP1 DYNLT2B FANCC HAGH HLA-A IKBIP KANSL1L KATNA1 KLC1 MAP4K3 MPPED2 MTOR PBDC1 PLEKHG2 RAB28 RANBP1 RBM5 SMC4 SPAG9 STK16 TMEM39A WWP2 XPO1 ZC3H10 ZNF830

Column: 41598_2023_30892_MOESM3_ESM.xlsx-GSE48350-Unnamed_482
Caption: infection (Fig. 1a and Supplementary 1). Pathway Analysis of upregulated genes showed AGE-RAGE and p5**3**  Supplementary Information 3
Genes (26): ASXL1 C1QBP DCUN1D5 ELOVL6 ELP3 GABRD GATC GBF1 GLS HAUS6 ORC5 PMPCA POLDIP2 POLR2K POR PPIL1 PTPN13 RANBP2 RBM6 RHOU TIFA TRAPPC9 WDR36 ZMAT2 ZMAT5 ZNF335

Column: 41598_2023_30892_MOESM3_ESM.xlsx-GSE48350-Unnamed_483
Caption: infection (Fig. 1a and Supplementary 1). Pathway Analysis of upregulated genes showed AGE-RAGE and p5**3**  Supplementary Information 3
Genes (25): ANKRD13C BPGM BTBD9 CDC37L1 CLUH DCUN1D4 ELK4 GATB GINS1 LMLN MTOR NEUROD1 NIPA2 OGA PDP2 POLDIP3 POLR3A PRXL2A RAD51 SLC25A42 SLC35A2 TLN1 TLR4 XPO6 ZMAT3

Column: 41598_2023_30892_MOESM3_ESM.xlsx-GSE48350-Unnamed_484
Caption: infection (Fig. 1a and Supplementary 1). Pathway Analysis of upregulated genes showed AGE-RAGE and p5**3**  Supplementary Information 3
Genes (25): AKAP7 AURKAIP1 CNNM2 COPS4 CPSF7 DCK DNAJC2 DYNLL1 DYNLT2B ELP2 GLE1 HNRNPLL IDH3G KPNA2 LRPPRC MFAP1 MTX1 NEUROD2 POLR3A POLR3C PTGES2 R3HCC1 SYAP1 USP11 XPO5

Column: 41598_2023_30892_MOESM3_ESM.xlsx-GSE48350-Unnamed_485
Caption: infection (Fig. 1a and Supplementary 1). Pathway Analysis of upregulated genes showed AGE-RAGE and p5**3**  Supplementary Information 3
Genes (24): ANKMY2 AP3D1 CCSAP CNOT4 CPSF6 ELP5 FBXL19 FDX2 KHNYN LIAS LSS METAP1D NBR1 NFYA NOA1 PABIR1 PARK7 PCLAF POLR3D POMP SEC61B TPPP TWF2 ZMAT5

Column: 41598_2023_30892_MOESM3_ESM.xlsx-GSE48350-Unnamed_486
Caption: infection (Fig. 1a and Supplementary 1). Pathway Analysis of upregulated genes showed AGE-RAGE and p5**3**  Supplementary Information 3
Genes (26): B9D1 CUX1 DOLPP1 FBXL18 GLOD4 GNL2 KLHDC3 MAP2K5 MMAB MUL1 NSFL1C PARP6 PDP2 POLR1B RAB12 RBL2 RPL10A SIRT1 STRIP2 SUSD1 TOB1 TRMT2A TUBB4B UQCC1 VMA21 ZMIZ1

Column: 41598_2023_30892_MOESM3_ESM.xlsx-GSE48350-Unnamed_487
Caption: infection (Fig. 1a and Supplementary 1). Pathway Analysis of upregulated genes showed AGE-RAGE and p5**3**  Supplementary Information 3
Genes (25): CA12 CYP20A1 ESF1 HELZ HIPK1 KBTBD2 LHFPL2 LRRC41 MEGF8 MGA MYL12B NBEA NDUFC2-KCTD14 OGA PDCD11 POLR1C RAB18 RBL1 RBM14-RBM4 RPRD2 SAP30L TMEM132D TNRC6B TOP3A WDR90

Column: 41598_2023_30892_MOESM3_ESM.xlsx-GSE48350-Unnamed_488
Caption: infection (Fig. 1a and Supplementary 1). Pathway Analysis of upregulated genes showed AGE-RAGE and p5**3**  Supplementary Information 3
Genes (26): ASNS ATP5MK BCKDK CA10 CBX5 COQ9 DGUOK DRG2 FAM120A FGF2 KPNB1 LUC7L MCM4 MIMS1 MPHOSPH8 PDCD10 RAB11A RAB3GAP2 REEP5 SLC46A3 SNRK TLNRD1 TMEM9 TRMT6 TRMT61B WDR13

Column: 41598_2023_30892_MOESM3_ESM.xlsx-GSE48350-Unnamed_489
Caption: infection (Fig. 1a and Supplementary 1). Pathway Analysis of upregulated genes showed AGE-RAGE and p5**3**  Supplementary Information 3
Genes (26): CDK5R2 COQ6 ELP6 HDLBP INPP5D KAT2A MTX2 NT5DC3 PDP2 PFKFB2 PIP4K2B POLR3D PPRC1 PRKN PWP1 RAB1A SARM1 SLC25A30 SLC26A9 TCERG1 THOP1 TNRC6A TRAPPC9 UQCC1 VAMP8 ZNHIT3

Column: 41598_2023_30892_MOESM3_ESM.xlsx-GSE48350-Unnamed_490
Caption: infection (Fig. 1a and Supplementary 1). Pathway Analysis of upregulated genes showed AGE-RAGE and p5**3**  Supplementary Information 3
Genes (26): BTBD9 COQ4 DNAJA3 DUS4L FLAD1 GSTA4 HIPK3 IPO4 KDM1A MAPK1 MTF1 MTPN NF2 NFX1 NFYB NONO NRXN2 PANK2 PSMA4 RLIM RNASEH2C SCFD2 SLC35B4 TOMM20 VPS8 ZNF613

Column: 41598_2023_30892_MOESM3_ESM.xlsx-GSE48350-Unnamed_491
Caption: infection (Fig. 1a and Supplementary 1). Pathway Analysis of upregulated genes showed AGE-RAGE and p5**3**  Supplementary Information 3
Genes (25): BRWD1 CBLB CMIP COQ3 DDX17 DENR ENTREP1 FAM216A FDX2 GLOD4 HNRNPH3 HOPX JPT1 LAMTOR1 LEPROT P4HB PANK3 PDXP PELI1 PLEKHM3 PRKRA RNASEH2B ROGDI TMEM184C ZNF823

Column: 41598_2023_30892_MOESM3_ESM.xlsx-GSE48350-Unnamed_492
Caption: infection (Fig. 1a and Supplementary 1). Pathway Analysis of upregulated genes showed AGE-RAGE and p5**3**  Supplementary Information 3
Genes (26): ARID4B BCL11A COQ2 CSTF1 CTH EFTUD2 EIPR1 ENTR1 ERICH1 GART GBA2 HMGN4 KBTBD2 LAMTOR4 LRFN3 NAP1L4 OSCP1 PEF1 PIGL RPS6KA5 SLC25A33 SORBS2 TMEM39A TRMT44 VPS18 ZCCHC4

Column: 41598_2023_30892_MOESM3_ESM.xlsx-GSE48350-Unnamed_493
Caption: infection (Fig. 1a and Supplementary 1). Pathway Analysis of upregulated genes showed AGE-RAGE and p5**3**  Supplementary Information 3
Genes (24): AGFG2 ARL3 BUD23 CNOT4 DLD DNAJA2 FLAD1 LAMTOR3 MCM7 MECR NEURL4 PARVB PI4KA RPS14 SAP30L SELENOT SLC25A36 SLC39A9 SORBS1 TMEM147 VPS4B ZNF3 ZNF335 ZNF593

Column: 41598_2023_30892_MOESM3_ESM.xlsx-GSE48350-Unnamed_494
Caption: infection (Fig. 1a and Supplementary 1). Pathway Analysis of upregulated genes showed AGE-RAGE and p5**3**  Supplementary Information 3
Genes (26): ANKRD13C APBA1 APOC1 ARPC4-TTLL3 BCL2L11 CDC123 COPE DNAAF2 DYNLRB1 FAM120A FLAD1 KDM1A LAMTOR5 LRFN2 MPC2 NIPAL3 OPA1 PDK1 PITHD1 RBFA STXBP5 TATDN2 TMF1 TONSL TRAPPC11 UBAC2

Column: 41598_2023_30892_MOESM3_ESM.xlsx-GSE48350-Unnamed_495
Caption: infection (Fig. 1a and Supplementary 1). Pathway Analysis of upregulated genes showed AGE-RAGE and p5**3**  Supplementary Information 3
Genes (25): ABT1 ARFIP2 ATG101 CC2D1B CCNL1 CDK8 CFL1 CHCHD3 DBI FMR1 HDAC8 KAT7 KBTBD8 NDUFA10 NOL6 SELENOT SF3B3 STAU2 TMEM38A TP53BP1 TXNL4B TYW1 VEZT WDR5 WDR74

Column: 41598_2023_30892_MOESM3_ESM.xlsx-GSE48350-Unnamed_496
Caption: infection (Fig. 1a and Supplementary 1). Pathway Analysis of upregulated genes showed AGE-RAGE and p5**3**  Supplementary Information 3
Genes (23): APBA2 ARAF ARHGDIA CITED2 COG8 COPS2 DDX10 GPSM2 HIRA ISCA1 LCLAT1 METTL1 MRPL57 MSTO1 PMVK RABEPK RNF19B RPL10 SCAF11 SEPHS2 SLC13A2 TATDN3 ZRANB3

Column: 41598_2023_30892_MOESM3_ESM.xlsx-GSE48350-Unnamed_497
Caption: infection (Fig. 1a and Supplementary 1). Pathway Analysis of upregulated genes showed AGE-RAGE and p5**3**  Supplementary Information 3
Genes (22): CDC14A DNAJB6 EMC1 EME2 FAF1 HCFC1R1 IRS2 KCTD2 KDM1A KDM5C MIF NSDHL PSMA7 RBM3 REEP2 RFC2 RNMT SLC35H1 SOX12 STK38 TBC1D10A TMEM184C

Column: 41598_2023_30892_MOESM3_ESM.xlsx-GSE48350-Unnamed_498
Caption: infection (Fig. 1a and Supplementary 1). Pathway Analysis of upregulated genes showed AGE-RAGE and p5**3**  Supplementary Information 3
Genes (25): ACYP1 ANKRD13A ARL6IP6 ATP5MC2 COG3 DUSP28 GOLT1B GTPBP2 HACL1 HAUS8 HCFC1R1 IPO7 MAPK8IP2 MPRIP PLPBP POLR1F RBM4 SETDB2 SLC35B4 SPIRE2 THAP7 TIMM9 TMEM65 TRAPPC2L TSLIG1

Column: 41598_2023_30892_MOESM3_ESM.xlsx-GSE48350-Unnamed_499
Caption: infection (Fig. 1a and Supplementary 1). Pathway Analysis of upregulated genes showed AGE-RAGE and p5**3**  Supplementary Information 3
Genes (25): ALG11 CTXN1 FPGS GTPBP1 IPO4 JMJD6 KCNAB2 LEO1 LMLN METTL3 NDUFA12 NTMT1 POLR2B PPP1CC SLC35B1 SLC39A3 SLC67A2 SMTN SRA1 STARD9 TADA1 TBC1D10B TBCCD1 TIA1 USO1

Column: 41598_2023_30892_MOESM3_ESM.xlsx-GSE48350-Unnamed_500
Caption: infection (Fig. 1a and Supplementary 1). Pathway Analysis of upregulated genes showed AGE-RAGE and p5**3**  Supplementary Information 3
Genes (25): AP1B1 CEPT1 CHMP1B CSNK1G3 DOP1A HMGN4 IPO8 LIG3 MED6 PDIA6 PITPNB PTGES2 PTTG1IP RBM5 REXO2 SIX5 SLC26A9 TANGO2 TECPR1 TFCP2 TIMM13 TMEM38A TRAPPC12 VPS53 ZFYVE21

Column: 41598_2023_30892_MOESM3_ESM.xlsx-GSE48350-Unnamed_501
Caption: infection (Fig. 1a and Supplementary 1). Pathway Analysis of upregulated genes showed AGE-RAGE and p5**3**  Supplementary Information 3
Genes (25): ANXA11 C2CD2L CASP2 CFL1 COG1 DHX35 EXTL3 GTPBP4 HPCAL4 MAP2K2 MAPK1IP1L MAPK8IP3 NF2 NUP42 PDIA3 PITPNA PODNL1 POLR2C POR PTP4A2 RSPRY1 SPTY2D1 STK25 TUFM TUG1

Column: 41598_2023_30892_MOESM3_ESM.xlsx-GSE48350-Unnamed_502
Caption: infection (Fig. 1a and Supplementary 1). Pathway Analysis of upregulated genes showed AGE-RAGE and p5**3**  Supplementary Information 3
Genes (22): ALG11 AP1AR ASPH ATG12 DPP10 DSCAM DYM EEF1AKMT3 FKBPL KCTD5 KCTD7 MANBA NDUFA11 RPAIN RPS6KA5 RRAGC SCAMP3 SLC39A8 SLC39A9 TUBGCP5 YKT6 ZNF747

Column: 41598_2023_30892_MOESM3_ESM.xlsx-GSE48350-Unnamed_503
Caption: infection (Fig. 1a and Supplementary 1). Pathway Analysis of upregulated genes showed AGE-RAGE and p5**3**  Supplementary Information 3
Genes (25): ALK ARFIP2 ATP1B1 DNAJB9 HGS HMBS HMGN2 LMO4 LZTFL1 MAPK8IP3 MDM2 MPC2 PECAM1 POR RALGAPA1 RBL1 SCAMP2 SNX9 SPATS2 STRADA TM9SF4 TOP2B USP9X XRN1 ZWILCH

Column: 41598_2023_30892_MOESM3_ESM.xlsx-GSE48350-Unnamed_504
Caption: infection (Fig. 1a and Supplementary 1). Pathway Analysis of upregulated genes showed AGE-RAGE and p5**3**  Supplementary Information 3
Genes (23): CEP57L1 EVL KAT7 LIFR MAP1A MRFAP1 PLEKHF2 PNISR POMGNT2 PPRC1 PRKAR1A RAB11FIP3 RABEP1 RNF138 RPL7L1 RRAGC TMEM131 TRPC4AP TUBGCP4 USP3 YLPM1 ZFAND2A ZNF329

Column: 41598_2023_30892_MOESM3_ESM.xlsx-GSE48350-Unnamed_505
Caption: infection (Fig. 1a and Supplementary 1). Pathway Analysis of upregulated genes showed AGE-RAGE and p5**3**  Supplementary Information 3
Genes (24): ADSS2 ANKRD33B BRD9 BTRC DNM1 DPM2 ELMO2 LEMD3 N4BP2 NME7 PDE12 PRPF6 PSMC2 RNF44 RPL24 SFT2D2 TATDN1 TBL1XR1 TBPL1 TERF2IP UHMK1 ZCCHC17 ZNF652 ZNF837

Column: 41598_2023_30892_MOESM3_ESM.xlsx-GSE48350-Unnamed_506
Caption: infection (Fig. 1a and Supplementary 1). Pathway Analysis of upregulated genes showed AGE-RAGE and p5**3**  Supplementary Information 3
Genes (24): ALDOA APLNR ATP6V1A CELF1 COPA CRYZL1 GRWD1 GTF2A1 ILF2 MAP2K1 MYADM PAPOLA PI4K2A POLR2K RABEP1 RIMKLB RPL15 SAP30L SRXN1 TATDN2 TBC1D10B ZCCHC14 ZNF212 ZNF837

Column: 41598_2023_30892_MOESM3_ESM.xlsx-GSE48350-Unnamed_507
Caption: infection (Fig. 1a and Supplementary 1). Pathway Analysis of upregulated genes showed AGE-RAGE and p5**3**  Supplementary Information 3
Genes (24): AKNA ARHGAP19 BTF3L4 CERCAM DCUN1D4 FAM162A FKBPL MAPRE2 MORF4L1 MRPL4 PAXBP1 PIMREG RPL18 SLC35A2 SNX5 SRRM2 TERF2IP TLN1 TSPYL4 UBE2D2 WBP2 XPO1 ZC3H3 ZNF326

Column: 41598_2023_30892_MOESM3_ESM.xlsx-GSE48350-Unnamed_508
Caption: infection (Fig. 1a and Supplementary 1). Pathway Analysis of upregulated genes showed AGE-RAGE and p5**3**  Supplementary Information 3
Genes (25): ADRB2 ARHGDIA COX7A2 CSNK2A1 DYRK1A ESCO1 HMGN2 INTS1 MRPL2 MTMR4 MTTP NAGPA OSER1 PFDN1 RAB30 RPE SF3A3 SLC35A1 SP100 STK4 TTLL11 UBE2D3 XPR1 ZNF805 ZNF830

Column: 41598_2023_30892_MOESM3_ESM.xlsx-GSE48350-Unnamed_509
Caption: infection (Fig. 1a and Supplementary 1). Pathway Analysis of upregulated genes showed AGE-RAGE and p5**3**  Supplementary Information 3
Genes (24): ANKRD13A ATP6V0D1 BLZF1 COG5 DNAJC27 DPP7 DYRK1B ENTR1 HCFC1R1 ILF3 LMF1 LPP MICAL2 NLK NOLC1 OAZ1 PPP1R13L PRKAR1B RNGTT RPS19BP1 SEC61G THOP1 UBE2D1 YTHDF2
